Paper: PMC4655258
Gene lists read by software from the paper's tables and supplementary files (Rummagene). Names were converted to human gene symbols, whatever the organism studied; row order is not kept.

Column: ER2015-321820.nxml--Enzyme; ER2015-321820.nxml--Unnamed_0
Caption: for vorozole and letrozole on CYP1A1, CYP1A2, CYP2A6, CYP3A4, and CYP19A1 are given in **Table 2**  IC50 values (±SEM) for vorozole and letrozole on CYP1A1, CYP1A2, CYP2A6, CYP3A4, and CYP19A1 for 3 replicate assaysCYP1A1CYP1A2CYP2A6CYP3A4CYP19A1
Genes (5): CYP19A1, CYP1A1, CYP1A2, CYP2A6, CYP3A4
